Paper: PMC12355364
Source: Rummagene, which extracts columns of genes from supplementary tables. Genes are given as human symbols even where the study used another organism, and not in the table's order.

Column: biol-2025-1151.nxml-Table_1-Name
Genes (7): CXCR6, IL1A, IL1B, ACTA2, IL6, CXCL8, GAPDH
